Source: Rummagene, which extracts columns of genes from supplementary tables. Genes are given as human symbols even where the study used another organism, and not in the table's order.

Genes (147): ALDOA, ARL2BP, ARNT, ATP5F1E, ATP5MJ, ATP5MK, ATXN10, BTF3, C1QBP, CENPP, CHCHD1, CHCHD2, CHCHD4, CMC1, COQ2, COX10, COX11, COX16, COX17, COX18, DDX27, DIRAS1, DMAC1, DPH6, DPY30, EIF2B3, EIF4G2, EIF5B, ELAC2, ENO1, ERAL1, EXOSC8, FAM162A, FASTKD2, FIS1, FKBP8, GATB, GNAQ, GRSF1, HIF1A, HJURP, HK2, HSD17B10, IMMT, ISCA1, ISCA2, KPNB1, LEO1, MALSU1, MCM5, MCTS1, MED1, MED21, MED7, METTL17, MICOS10, MRPL10, MRPL11, MRPL12, MRPL22, MRPL3, MRPL33, MRPL58, MRPS14, MRPS16, MRPS17, MRPS22, MTERF3, MTG1, MTIF2, MTPAP, MTRF1L, MYC, NDUFA8, NDUFAF1, NDUFAF3, NDUFAF4, NDUFAF5, NDUFB8, NEDD8, NEDD8-MDP1, NR4A2, NR4A3, NRBP1, OXA1L, PAF1, PARP1, PDSS1, PDSS2, PET117, PFKM, PGAM1, PGD, PITRM1, PNPT1, POLG2, POLR1G, PSMA1, PTCD1, PTCD3, RARS2, RBFA, RIOK2, RMND1, RPL10, RPL12, RPL17, RPL36A, RPL39, RPL8, RPS14, RPS20, RPS24, RPS29, RSAD1, SCO1, SENP1, SFPQ, SFXN1, SLC25A3, SLC25A46, SLC30A9, SMYD2, SP1, SSBP1, TAF8, TAMM41, TELO2, TFB1M, THRAP3, TIMM22, TIMM50, TIMMDC1, TP53BP1, TRMT10C, TRNAU1AP, TRRAP, TSC2, TTI1, TTI2, UBA1, UFM1, UGT1A1, UGT1A9, VARS2, VDAC1, VDAC3
Column: 41467_2020_18084_MOESM5_ESM.xlsx-Sheet1-Unnamed_1; 41467_2020_18084_MOESM9_ESM.xlsx-Figure_4c-Unnamed_1; 41467_2020_18084_MOESM9_ESM.xlsx-Figure_4d-Unnamed_1; 41467_2020_18084_MOESM9_ESM.xlsx-Figure_6_S6a_S6d-Unnamed_1; 41467_2020_18084_MOESM6_ESM.xlsx-Sheet1-Supplementary_Data_4_ATP_and_growth_phenotypes_of_cells_expressing_CRISPRi_mini-library_related_to_Figures_6_S6
Caption: if high ATP hits increased mitochondrial content, we transduced K562 cells with mini-library, including 1–**3**  Supplementary Data 3

Genes (74): ATP5F1E, ATP5MJ, ATP5MK, BTF3, C1QBP, CHCHD1, CHCHD2, CHCHD4, CMC1, COQ2, COX10, COX11, COX16, COX17, COX18, ELAC2, ERAL1, FAM162A, FASTKD2, FIS1, GATB, GRSF1, IMMT, ISCA1, ISCA2, KPNB1, MALSU1, METTL17, MICOS10, MRPL10, MRPL11, MRPL12, MRPL3, MRPL33, MRPL37, MRPL58, MRPS14, MRPS16, MRPS22, MTERF3, MTG1, MTIF2, MTPAP, MTRF1L, NDUFAF1, NDUFAF3, NDUFAF4, NDUFAF5, OXA1L, PAF1, PDE12, PDSS1, PDSS2, PET117, PNPT1, POLG2, PTCD1, PTCD3, RARS2, RBFA, RMND1, SCO1, SFXN1, SLC25A3, SLC25A46, SLC30A9, SSBP1, TAMM41, TFB1M, TIMM22, TIMM50, TIMMDC1, TRMT10C, VARS2
Column: 41467_2020_18084_MOESM9_ESM.xlsx-Figure_S2b-Note_empty_cells_correspond_to_sgRNA_that_had_too_few_counts_in_one_of_the_two_independent_replicates_performed

Genes (5): ARNT, HIF1A, HK2, NDUFA8, VDAC1
Column: 41467_2020_18084_MOESM9_ESM.xlsx-Figure_S3a-Unnamed_0

Genes (144): ALDOA, ARL2BP, ARNT, ATP5F1E, ATP5MJ, ATP5MK, ATXN10, BTF3, C1QBP, CENPP, CHCHD1, CHCHD2, CHCHD4, CMC1, COQ2, COX10, COX11, COX16, COX17, COX18, DDX27, DIRAS1, DMAC1, DPH6, DPY30, EIF2B3, EIF4G2, ELAC2, ENO1, ERAL1, EXOSC8, FAM162A, FASTKD2, FIS1, FKBP8, GATB, GNAQ, GRSF1, HIF1A, HJURP, HK2, HSD17B10, IMMT, ISCA1, ISCA2, KPNB1, LEO1, MALSU1, MCM5, MCTS1, MED1, MED21, MED7, METTL17, MICOS10, MRPL10, MRPL11, MRPL12, MRPL22, MRPL3, MRPL33, MRPL58, MRPS14, MRPS16, MRPS17, MRPS22, MTERF3, MTG1, MTIF2, MTPAP, MTRF1L, MYC, NDUFA8, NDUFAF1, NDUFAF3, NDUFAF4, NDUFAF5, NDUFB8, NEDD8, NEDD8-MDP1, NR4A2, NR4A3, NRBP1, OXA1L, PAF1, PARP1, PDSS1, PDSS2, PET117, PFKM, PGAM1, PGD, PITRM1, PNPT1, POLG2, POLR1G, PSMA1, PTCD1, PTCD3, RARS2, RBFA, RMND1, RPL10, RPL12, RPL17, RPL36A, RPL39, RPL8, RPS14, RPS20, RPS24, RPS29, SCO1, SENP1, SFPQ, SFXN1, SLC25A3, SLC25A46, SLC30A9, SMYD2, SP1, SSBP1, TAF8, TAMM41, TELO2, TFB1M, THRAP3, TIMM22, TIMM50, TIMMDC1, TP53BP1, TRMT10C, TRNAU1AP, TRRAP, TSC2, TTI1, TTI2, UBA1, UFM1, UGT1A1, UGT1A9, VARS2, VDAC1, VDAC3
Column: 41467_2020_18084_MOESM9_ESM.xlsx-Figure_S6b-Gene; 41467_2020_18084_MOESM9_ESM.xlsx-Figure_S6c-Gene

Paper: PMC7455733
